Paper: PMC12186328
Gene lists read by software from the paper's tables and supplementary files (Rummagene). Names were converted to human gene symbols, whatever the organism studied; row order is not kept.

Column: 10020_2025_1264_MOESM1_ESM.pdf-1-Gene_Name
Genes (9): CACNA1B, CCK, CCL3, CLDN4, CYP1B1, HSD11B1, LSMEM2, MYO7B, PACSIN1
